Paper: PMC12647172
Source: Rummagene, which extracts columns of genes from supplementary tables. Genes are given as human symbols even where the study used another organism, and not in the table's order.

Column: 41467_2025_65448_MOESM1_ESM.pdf-2-Target
Genes (11): AUP1 HIP1R ILF3 MCRIP2 MTA1 OGFR SF3A1 SF3A3 SF3B2 SF3B4 TIMELESS

Column: 41467_2025_65448_MOESM3_ESM.xlsx-Sheet1-Protein_name
Genes (60): ASF1A ASF1B BRD4 DCD DDX17 DHX15 DHX36 DHX9 DIS3 DIS3L2 FXR1 G3BP2 GRSF1 HNRNPF HNRNPH1 HNRNPH2 HNRNPUL1 IGF2BP2 ILF2 ILF3 KARS1 KHSRP LMF1 LSM1 LSM2 LSM3 LSM5 LSM6 LSM8 MAGOHB MCCC1 NQO1 NUCLEOLIN PABPC1 PABPC4 PABPN1 PATL1 PRKRA PURA PURB RBM4 RBM8A RPL11 RPL15 RTCA SF3A1 SF3A3 SF3B2 SF3B3 SF3B4 SFPQ SRSF1 SRSF10 SRSF5 SRSF6 SSB STAU1 SYNCRIP UPF1 XRN2

Column: 41467_2025_65448_MOESM6_ESM.xls-Figure_1b-Unnamed_13
Genes (360): A1BG A2M ABCA13 ABCB7 ACACA ACAD11 ACTG1 ACTR3C AGFG1 AGPAT4 ALB ALDH3A2 ALDOA ALG2 ALPK3 APOL5 ARHGEF28 ASF1A ASF1B ATAD5 ATP11A ATP2B2 ATP5PO ATP8B2 AVEN BCAS3 BCL7B BMX BOD1L1 BRD2 BRD4 C2orf69 C3 C4B_2 CALM1 CAP1 CAPRIN1 CCDC138 CCDC175 CCNB3 CCT5 CCT6A CCT7 CEP41 CFL1 CHERP CIRBP CISD1 CLCN6 CLTCL1 COL1A1 CP CRYBG3 DARS1 DAZAP1 DCD DDX17 DGCR8 DHX15 DHX36 DHX58 DHX9 DIS3 DIS3L2 DKC1 DLG1 DMRTB1 DNAH14 DNAJA1 DNAJC13 DNAL1 DOP1A DYSF ECH1 EDF1 EEF1A1 EFCAB13 EIF4A3 ELF3 ENY2 EPRS1 ERH EWSR1 EZR FABP6 FAM110D FAM13B FBXO21 FGA FKBP3 FMR1 FN1 FNBP1L FUBP3 FUS FXR1 G3BP1 G3BP2 GCFC2 GRSF1 GSN GUF1 H2AZ2 HADHA HBA2 HBB HEATR1 HECTD3 HIF1AN HMGB1 HMGB2 HNRNPA0 HNRNPA1 HNRNPA2B1 HNRNPA3 HNRNPAB HNRNPD HNRNPDL HNRNPF HNRNPH1 HNRNPH2 HNRNPK HNRNPM HNRNPU HNRNPUL1 HP HRNR HSPA1B HSPA2 HSPA5 HSPA8 IGF2BP2 IGLON5 ILF2 ILF3 IRGM ITIH4 JAM2 KARS1 KAT6A KBTBD3 KHSRP KIF26A KIF5A KIF5B KL KLHL38 KRT1 KRT10 KRT14 KRT2 KRT5 KRT6A KRT9 LCOR LGR4 LMF1 LRPPRC LRRC7 LSM1 LSM2 LSM3 LSM4 LSM5 LSM6 LSM8 LTF MAGOHB MALRD1 MANF MAP4 MAP9 MBNL1 MCCC1 MCCC2 MCRS1 MFSD8 MSI2 MSN MTDH MTREX MTSS2 MYL6 MYLK MYO19 MYO6 MYO9A NAPEPLD NCKAP5 NDE1 NEURL3 NICN1 NLRP12 NONO NPM1 NQO1 NUCLEOLIN NUP153 NUP214 NUP58 NUP62 NUP98 OR4Q2 OR7A10 OVGP1 P4HB PA2G4 PABPC1 PABPC4 PABPN1 PATL1 PCBP1 PCDH7 PDIA3 PDPN PHF5A PMS1 PPIA PPIB PPP4R1 PPP4R4 PREX2 PRICKLE1 PRKRA PRMT5 PTGR1 PTPN22 PTPN7 PURA PURB PUS1 PZP QARS1 RAB11FIP2 RAB3GAP2 RAB9A RAE1 RAI1 RALGAPA2 RANBP2 RBM4 RBM5 RBM8A RBMS1 RCOR2 RHOBTB2 RICTOR RNF187 RPL11 RPL13 RPL15 RPL17 RPL19 RPL22 RPL23A RPL29 RPL36A RPL7A RPLP1 RPS15 RPS18 RPS3A RPS6 RPS6KA3 RPUSD1 RRBP1 RTCA RTCB SART3 SBNO1 SCUBE2 SERPINC1 SETD2 SF3A1 SF3A2 SF3A3 SF3B1 SF3B2 SF3B3 SF3B4 SF3B5 SF3B6 SFPQ SH3PXD2B SHE SLC3A2 SLC7A5 SLIRP SNRNP70 SNRPA SNRPC SNRPD3 SNRPE SNRPF SNRPG SNX31 SPAG5 SPECC1 SRP14 SRPK2 SRPRB SRSF1 SRSF10 SRSF2 SRSF3 SRSF5 SRSF6 SRSF7 SSB STAU1 STAU2 SUCO SUGP1 SYNCRIP TAGLN TARDBP TCF3 TCIM TCP1 TFAP2A TFRC TM9SF3 TOE1 TOLLIP TOPAZ1 TRIM56 TRPT1 TSR1 TTLL1 TTLL11 TTLL4 TUBA1C TUBB U2SURP UBA52 UBE2L3 UBE3A UPF1 UQCC1 UTP18 VPS41 WDR72 WDR77 WIPI1 XRN2 XTBD1 YBX1 ZC3H18 ZC3HAV1 ZCCHC8 ZDBF2 ZKSCAN1 ZNF25 ZNF415 ZNF560 ZNF593 ZNF609 ZNF620 ZNF687 ZNFX1

Column: 41467_2025_65448_MOESM6_ESM.xls-Figure_1c-protein_name
Genes (154): A2M ABCA13 ACACA ACTG1 ALB ASF1A ASF1B ATP11A AVEN BRD4 CAP1 CAPRIN1 CISD1 DARS1 DCD DDX17 DGCR8 DHX15 DHX36 DHX9 DIS3 DIS3L2 DKC1 DLG1 DMRTB1 DNAJA1 DYSF ECH1 EDF1 EIF4A3 EPRS1 FKBP3 FMR1 FXR1 G3BP1 G3BP2 GRSF1 H2AZ2 HBA2 HEATR1 HIF1AN HMGB1 HMGB2 HNRNPD HNRNPF HNRNPH1 HNRNPH2 HNRNPUL1 HRNR HSPA5 HSPA8 IGF2BP2 ILF2 ILF3 JAM2 KARS1 KAT6A KHSRP KIF26A KIF5A KRT1 KRT10 KRT14 KRT2 KRT5 KRT6A KRT9 LMF1 LSM1 LSM2 LSM3 LSM4 LSM5 LSM6 LSM8 LTF MAGOHB MANF MAP4 MAP9 MCCC1 MCCC2 MCRS1 MSN MTDH MTSS2 MYO19 NCKAP5 NEURL3 NICN1 NQO1 NUCLEOLIN P4HB PABPC1 PABPC4 PABPN1 PATL1 PDPN PHF5A PPP4R1 PRKRA PRMT5 PURA PURB QARS1 RAB9A RBM4 RBM8A RPL11 RPL15 RPL17 RPL19 RPL23A RPL29 RPL36A RPL7A RPLP1 RPUSD1 RTCA RTCB SBNO1 SF3A1 SF3A3 SF3B1 SF3B2 SF3B3 SF3B4 SFPQ SH3PXD2B SPAG5 SRPRB SRSF1 SRSF10 SRSF2 SRSF5 SRSF6 SSB STAU1 SYNCRIP TAGLN TM9SF3 TOE1 TOPAZ1 TTLL1 TUBA1C U2SURP UBE2L3 UPF1 WDR72 XRN2 YBX1 ZDBF2 ZKSCAN1 ZNF25

Column: 41467_2025_65448_MOESM6_ESM.xls-Figure_4d-Gene
Genes (298): ABCA7 ABCB6 ABCD4 ABHD14A-ACY1 ABHD16A ACADVL ACTG1 ACTR1B ADAM15 AKT1 ALDH4A1 AMPD2 ANKRD52 AP1G2 AP2A1 AP3D1 AP4M1 APEH APOE ARAP1 ARHGEF1 ARHGEF2 ARHGEF40 ARRB2 ATAD3A ATF6B ATG2A ATG9A ATP13A1 ATP13A2 ATXN2L AUP1 AURKB BAHCC1 BCKDK BRAT1 CAD CAPN1 CARD10 CC2D1A CCNL2 CDK16 CDK3 CEP131 CERS2 CHD3 CHKB CHTF18 CLCN7 CLK3 CLUH CNTNAP1 COASY COL9A3 COLGALT1 CPNE1 CTC1 CTSA CUL7 DCTN1 DDX5 DEAF1 DECR2 DGKQ DHPS DNMT1 DOCK6 DUS1L DVL2 DXO E2F4 ECI1 EEIG1 EIF3B EIF4A1 EIF4G1 EIF6 EML3 ERCC2 ERGIC3 EXOC7 EXOSC4 FAM50A FANCA FASTK FBF1 FBRS FDPS FDXR FGFR3 FLNA FOXP4 GAA GALT GANAB GBA2 GCDH GCN1 GGCX GOLGA2 GPAA1 GRINA GRK2 GSE1 GYS1 HACL2 HAGH HDAC1 HDAC10 HDAC5 HDAC6 HGS HIP1R IDH3B IDH3G IFRD2 ING5 INPPL1 INTS1 INTS11 ISYNA1 JMJD7-PLA2G4B KIF1C KLC2 KLC4 KMT2B LDLR LLGL2 LMF2 LMNB2 LONP1 LRRC45 LTBP3 MADD MAF1 MAN2A2 MAN2C1 MAPK3 MARK2 MARS1 MCM3AP MCM7 MCRIP2 MEN1 MINK1 MLX MRPL38 MRPL52 MSTO1 MTA1 MTA2 MUS81 MVD MYO1C MYO9B NAA10 NADK NARF NBEAL2 NCAPD2 NCKIPSD NDUFV1 NELFB NELFE NONO NPRL2 NRBP2 NT5C NT5DC2 NUCB1 OGFR P3H1 P4HB PABPC4 PAN2 PAXX PBXIP1 PCNX3 PELP1 PEX6 PFKL PGAP6 PIH1D1 PIK3R2 PLCB3 PLCG1 PLEKHJ1 PLPPR3 PLXNB2 PNKP POLD1 POLR2A POLRMT PPP1R35 PPP6R1 PPP6R2 PRKCSH PRMT5 PRPF8 PRR12 PRRC2A PTDSS2 PTK7 PTMS PTOV1 PTPN18 PTPRF QARS1 QTRT1 RAB24 RAD23A RFNG RGL2 RHBDF2 RHOT2 RNF123 RNF40 RNF44 RNPEPL1 RPL13A RTKN RUSF1 SART1 SAT2 SCAP SCYL1 SDR39U1 SEC16A SEC24C SEMA4C SEMA4G SF3B2 SFXN2 SGTA SHKBP1 SHMT2 SIPA1 SKIC2 SLC25A10 SLC25A39 SLC26A6 SLC38A3 SLC39A7 SLC5A6 SLC6A8 SLC75A1 SMARCC2 SNX17 SSBP4 SSH3 STAT2 STAT6 STK36 STOML2 STRN4 STUB1 STXBP2 SULT1A1 SUN2 SYMPK SYVN1 TAF6 TAFAZZIN TBL3 TCF3 TCIRG1 TECPR1 THOC6 TLN1 TMCO6 TMEM94 TNFRSF12A TONSL TOP3B TP53 TRABD TRAF2 TRAF7 TRAP1 TRIP10 TRMT2A TSC2 TTYH3 TUBGCP6 TUFM TXLNA TYK2 UBR4 ULK1 ULK3 UNC45A VARS1 VPS52 WDR24 WDR45 YDJC ZNF512B ZNF598

Column: 41467_2025_65448_MOESM6_ESM.xls-Supp_Figure_2c-Supp_Figure_2c
Genes (154): AARS1 AATF ABCF1 AGGF1 AKAP1 AKAP8L APOBEC3C AQR AUH BCCIP BCLAF1 BUD13 CDC40 CPEB4 CPSF6 CSTF2 CSTF2T DDX21 DDX24 DDX3X DDX42 DDX51 DDX52 DDX55 DDX59 DDX6 DGCR8 DHX30 DKC1 DROSHA EFTUD2 EIF3D EIF3G EIF3H EIF4G2 EWSR1 EXOSC5 FAM120A FASTKD2 FASTKD4 FKBP4 FMR1 FTO FUBP3 FUS FXR1 FXR2 G3BP1 GEMIN5 GNL3 GPKOW GRSF1 GRWD1 GTF2F1 HLTF HNRNPA1 HNRNPC HNRNPK HNRNPL HNRNPM HNRNPU HNRNPUL1 IGF2BP1 IGF2BP2 IGF2BP3 ILF3 KHDRBS1 KHSRP LARP4 LARP7 LIN28B LSM11 MATR3 METAP2 MTPAP NCBP2 NIP7 NIPBL NKRF NOL12 NOLC1 NONO NPM1 NSUN2 PABPC4 PABPN1 PCBP1 PCBP2 PHF6 POLR2G PPIG PPIL4 PRPF4 PRPF8 PTBP1 PUM1 PUM2 PUS1 QKI RBFOX2 RBM15 RBM22 RBM27 RBM5 RO60 RPS11 RPS3 RPS5 SAFB SAFB2 SBDS SDAD1 SERBP1 SF3A3 SF3B1 SF3B4 SFPQ SLBP SLTM SMNDC1 SND1 SRSF1 SRSF7 SRSF9 SSB STAU2 SUB1 SUGP2 SUPV3L1 TAF15 TARDBP TIA1 TIAL1 TNRC6A TRA2A U2AF1 U2AF2 UCHL5 UPF1 UTP18 UTP3 WDR3 WDR43 WRN XPO5 XRCC6 XRN2 YBX3 YWHAG ZC3H11A ZC3H8 ZNF622 ZNF800 ZRANB2
